Source: Rummagene, which extracts columns of genes from supplementary tables. Genes are given as human symbols even where the study used another organism, and not in the table's order.

Genes (12): C12orf57, C6, C5, C7, C4A, SUPT20H, BBS9, C3, F5, PLAC8, C2, C9
Column: 41598_2025_Article_87535.nxml-Table_1-Unnamed_0

Paper: PMC11791199
